Paper: PMC7578385
Source: Rummagene, which extracts columns of genes from supplementary tables. Genes are given as human symbols even where the study used another organism, and not in the table's order.

Column: fonc-10-556018.nxml--Variables
Caption: STARD5, TRIM52, C4orf3, C12orf51, C17orf65, and C21orf45 significantly affected overall survival of ccRCC patients (**Table 1**)  The results of multivariate cox regression analysisClinical parametersGenderAge, yearRaceTumor purityPathologic stageAnalysis parametersCETN3DCAF7GPX4HNRNPA0NUP54SERPINB1STARD5TRIM52C4orf3C12orf51C17orf65(ASB16)C21orf45
Genes (11): SERPINB1 TRIM52 DCAF7 HECTD4 NUP54 CETN3 ARLN HNRNPA0 MIS18A GPX4 STARD5

Column: Table_11.XLSX-DMGs-DEGs-venn; Table_12.XLSX-Correlations-44_genes
Caption: DEGs filtered from GSE105261, we found 44 genes were overlapped (Supplementary Figures 4 and **Supplementary Table 11**)  Click here for additional data file
Genes (44): VIM BCL6 ARL2BP TRIM25 SEC61G TOPBP1 ATP5PO ARLN CALU STBD1 ZNF639 PWP1 FKBP11 LGALS1 NISCH TYMP STARD5 NKX1-2 SERPINB1 UFD1 SS18 DHRS7 FEM1C NDUFA6 DCUN1D5 ASPM C9orf78 ABCE1 AIDA PHIP TUBA1C SLC25A31 MRPS31 CDC7 ACP6 LDHA COPB2 GAPDH MED6 ANGPTL4 GABRA2 SRF CYCS ENSA

Column: Table_7.XLSX-correlations-overlapped_genes
Caption: genes overlapping between DEGs from GSE105261 and DMGs from GSE105260 (Supplementary Figure 1 and **Supplementary Table 7**)  Click here for additional data file
Genes (51): USP44 PCDH7 GRHL2 PANK1 APP TRIM2 SRC FSCN1 SLC6A18 GATA3 HBQ1 ENPP1 SRF FBN2 PTH1R PPHLN1 MON2 LPGAT1 ARAP1 SLC1A2 MYADM TBC1D14 TRIM25 FOXRED2 ILDR2 ATP11B CHRM2 H2BC21 CAVIN3 DCUN1D5 ATP9A UBR5 ATP10A NPAS3 NEURL1B FKBP11 SBK1 TAPBP IRX4 CEMIP2 EGFLAM ATP11A ATP5MG GLRX3 FMNL3 PARP11 IP6K2 CDC14B ABLIM1 ST3GAL1 NDRG2

Column: Table_4.XLSX-GSE105260-Genes
Caption: tissues and 9 non-metastatic ccRCC tissues. In total, 237 CpG sites in GSE113501 and **4**  Click here for additional data file
Genes (306): ZNF558 ATP11B EVA1A TMEM14C MAMSTR PSME3 GINS3 SIX6 ZNF644 GRM5 RFWD3 SNAP91 SPTBN4 SAMHD1 ATP10A SLC1A2 TBC1D14 RARA SLC26A4 CR1L NEFH CAVIN3 INTS13 WWOX PGPEP1 JRKL SLC16A1 RHOBTB2 CORO2A IP6K2 APLP1 GALP H2AC17 ZBTB46 GPR149 SORCS2 CYLC2 GRM6 CIAO3 USP44 WNT7B ANKRD54 LSM14A CPSF6 ICAM5 C9orf40 TIAM1 ILDR2 GDF6 HOMEZ SOX17 SRF PPP1R9B RGS12 FMNL3 CDH8 UBR5 NECTIN1 WDR37 TNFRSF21 USF3 ISCA1 MKX BEND4 ZNF423 IL6 HBQ1 EGFLAM OPRK1 GPNMB ZNF584 ALKAL1 FRAS1 PCDH7 GRHL2 ADAMTS19 TMEM171 GATA3 NKX2-4 PRMT2 WDR90 CLPTM1L ABCB8 GAS2L3 TRIM56 NEURL1B CA2 JCAD IMMP2L LMAN1L SDK1 CDK17 WDR83 CNTN4 KREMEN2 UBE2D3 INS-IGF2 CARD11 OR1F1 KIF19 ACTN2 DLEU7 GPR20 TMPO CMAS ZNF239 CALCOCO2 EIF4H FZD1 ZBTB4 SMPD3 SND1 FBN2 KIF17 ZNF18 COMTD1 TP53INP2 ARAP1 MED29 APP DUSP6 TMEM132A CFAP92 RASAL1 PDE7A DAAM1 CASQ2 PPP1R14A RIPPLY2 VAX1 CTSO TBX5 NKX6-2 PCID2 ZIC4 PRMT8 SALL1 FKBP11 GABRR3 MAF PAPLN DBX1 MIEN1 TOMM20 CDC25A ADAMTS15 FURIN HMX3 HACD1 LRP10 EVX1 TELO2 TLX3 LPGAT1 HOXB4 HS3ST2 MATK SLC22A15 PKMYT1 RCVRN TRIM2 TM6SF1 FSCN1 CCDC85B VSIG10 KCTD8 TBCE MED30 SBK1 WASF2 ZFAND2A SRC THBS1 ASCL4 GIMAP1 IRX4 BLNK DCUN1D1 COX20 SDR16C5 TWIST1 TRH SH2D5 DBX2 CLU CLIP2 KLHL25 CEMIP2 THUMPD1 ATP5MG TSLP TMEM179 CHRM2 ADAMTSL3 CEBPB MCAM CHTF18 AACS TMCO6 C8orf33 KIF20B SLC6A18 SLC27A6 AAAS SLC6A7 FFAR3 RXRA ARSJ TAPBP CCKBR GTF2A2 KMO TRIM25 PTH1R DPP6 COX19 CHST12 KLF14 ST3GAL1 INA RAB11FIP3 PRKD1 GLP1R PIK3R5 PARP11 ABR STK10 DENND4B PTPRS MON2 GRIN2D ZNF786 EPB41L1 DOCK4 MYADM MCHR2 SKOR1 LSM12 NEU1 ZNF273 PPP1R3C DSTN IFFO1 MEX3B FOXRED2 MED24 PPHLN1 SOX8 POU4F3 MYO9B ZIC1 DCUN1D5 PACC1 ATP5PD CIP2A B4GALNT4 TXLNA ATP11A PTDSS2 H2BC21 DSC3 ARFGEF2 BCAN ANKRD34B GALNTL6 HIVEP1 MEIS2 GPER1 ODAD1 MED4 VEGFC SLC60A2 PIK3R4 F3 ZNF704 CDC14B NFXL1 PANK1 CBLN1 MFHAS1 RPTOR ELAC1 KCNQ1 NPRL3 SPATA1 SLC37A3 ENAH NPAS3 CYP51A1 KITLG ANK1 ATP9A IRAK3 GLRX3 ABLIM1 SQOR HNRNPA3 ZNF737 ENPP1 UNC13D BCAT1 PLEC NDRG2 SERTAD4 GRAMD1C RASGRF1

Column: Table_3.XLSX-GSE113501-Genes
Caption: differential methylations (Supplementary Tables 1, 2), which corresponded to 198 and 355 genes, respectively (**Supplementary Tables 3**)  Click here for additional data file
Genes (185): RFX2 CENPT TMEM154 MYBPC3 CTU1 LRP3 HCFC1 CAMK1 TBCD SMG6 EPO VKORC1 BDH1 EP400 IPO4 GOPC FBN1 MAN2A2 ZBTB7B ATAD3C NOTCH1 PKIA TRIM35 RPTOR PCDH9 GFI1 LAP3 QRICH2 URGCP GATAD2A STX6 LRTOMT ZNF10 RAD51B PEX5 CRHR2 AMOTL1 CHERP TMBIM6 JAZF1 PGBD1 MARK2 TNNT3 P2RX4 BUD31 RETN FHOD3 ANTKMT MAGI3 CUX2 NCAM1 SORBS2 CYTH3 ZBTB7C EML6 TRIM27 NGFR NHP2 LPO DSCAML1 CCDC154 MEGF6 CCND3 MID1 BUB1B FAM135A NEXN MMP2 ELANE LIMD2 APBA2 UBE2I GREB1 PEX6 NPEPL1 STARD3 BMF C1QTNF1 SEMA6B HDAC4 INPP5A ETF1 CIITA DDX49 IRS2 ARID1B TMEM44 ADSL CHMP2A RBMXL3 PAOX STK33 MATN1 OXLD1 ADAP1 GGN TUBGCP2 RB1 GAS7 RAB3A RNF103 NKX2-5 DLL4 NRG2 PKN1 CUTA MLC1 UHRF1 KRAS CDC42BPB ZNF573 VPS52 TMEM120B SCAND1 TAF4 ZNF784 OTUD4 FUCA1 ZNF30 LTK HRH2 ACOX3 CHST11 NAT10 NSD2 SLC43A2 RFC1 QSOX1 MRPS12 RFPL3 DOCK5 OSR1 TSNARE1 AVPR1B PCYT1A ZNF613 AUTS2 UBE2K PLPPR3 LOXL2 PCYOX1L TMEM129 ANO7 RUBCN P4HTM CPNE7 DOK7 KAT6A PDGFB SORL1 CDKN1C SF1 NFKBID PLXNC1 ANXA13 SACS SCFD2 CARS2 RARRES1 YIF1A C6orf47 HK2 SIRAL1 TFDP1 NUP62 SLC38A5 SCRIB AMIGO3 NSG1 GIPR ROBO3 AP1S3 CHN1 ANKRD34A TESK2 GATM GNPDA2 MUC21 DPP7 RBAK ETV7 FAM117A HBA2 ZNF419 ACAT2

Column: Table_9.XLSX-GSE105260-Unnamed_0
Caption: and identified 6,300 genes from GSE113501 (Supplementary Table 8) and 799 genes from GSE105260 (**Supplementary Table 9**)  Click here for additional data file
Genes (686): DDX21 NAXE EED DOP1A GEMIN4 AP5M1 PPP1R15B ANKEF1 ATP6V0C LHX2 A2ML1 CCDC169 DYNLT2 MORC3 VCPIP1 USF1 AMIGO1 C9orf78 CYP26A1 SEC24A GSC2 WASF2 ENSA DNTTIP1 RAB6C ATPAF2 MPC1 CDX2 STARD5 ATAD5 DNASE2 GIN1 HTR1A TOMM6 HCFC2 SOX1 NDUFA6 TRIM37 FEM1C UNCX RPRM ASPM NKX6-2 OR6A2 PTX3 ASNSD1 TBX20 HBA1 ALG5 GINS1 CIP2A CALCOCO1 PCBD2 ZNHIT3 RPS26 TMEM25 CENPL SSTR2 KCTD8 RAD17 NEUROG1 TARBP2 MSANTD1 VIM AP4E1 HOXC10 LCT SHMT2 PGRMC2 ACTBL2 NUP35 HECTD1 SLCO4C1 TTC32 CCDC138 TATDN1 SLC33A2 GSX1 RSPH10B2 TBX5 ASCL1 POU4F1 SLC35B1 C4orf33 QRICH2 TFDP1 SPAG4 ACTA1 RPAP2 FEZF2 TATDN3 MSGN1 CFAP210 RPUSD4 VGF PAX1 CCNI RIPPLY2 PTPRT LBX1 NUP107 MAPRE2 POU3F1 MPDZ SOX14 SLC17A5 CIRSR CAVIN3 BARHL1 YWHAH RSRC1 C1QL2 SLCO6A1 LPCAT4 DHDDS GRK3 HIPK4 ZNF600 H4C1 CST8 MBLAC2 DELE1 RIOK2 CTAGE1 AIDA TXN SPANXD HMX2 PYGL NUDT17 EWSR1 ALX1 UBE2D4 OR10V1 LIPT1 TBCD ZNF471 INSIG2 NRARP TLX3 HOXC13 RFX6 CD1A GPATCH11 GOLGB1 MAPK1IP1L TFAP2D GSX2 HYAL3 SS18 CTSE GBX2 GEN1 BRD8 HBM BRD1 SLC25A31 ZC3H15 CXCL2 TLX2 SLC35E3 PROM2 PITX2 ONECUT1 DCAF7 STATH SIPA1L2 SRF RAX STPG4 CGRRF1 LCOR CBX3 WDR54 POU4F2 HMX3 LEPROTL1 ACAA1 PCNX4 LY6H WDR31 TPRKB KIF20B VAPB SNRPA1 RPGRIP1L IDI1 LMF1 INTS12 SP9 TCP1 IL17B MYBPC3 IFIH1 MAD1L1 ANKRD31 INPP5A NAA38 RPL19 HRK INSM2 ZNF684 CDK5R2 XKR9 GLT8D2 KCNG2 MIER1 PPIC HCK SLC18A3 ATP5F1E ADAM21 ATP13A5 PITHD1 NKX2-1 SERPINB1 OR52I2 LSM1 CETN3 NPPC FYRD1 MDM2 PAX9 MRPS31 VCF1 RPS19 C11orf16 TSLIG3A NHLRC2 ELOVL1 OLIG2 APRT HDAC10 CPA1 SOCS3 SPAG1 IRX4 HECTD4 OR1D2 GUF1 DMRTA2 ZNF558 THAP5 RPS16 WASF1 EN1 GAPDH MAB21L2 SLC33A1 SCGB1A1 MIEN1 AGAP4 STBD1 FGF10 COX15 MAD2L1BP TMPRSS11A NISCH EBAG9 RAB21 KBTBD3 HOXA9 NOCT ZNG1F TRMT61B BUB1 RECQL DKK2 TOP2A SLC30A9 PHIP USP5 POLR2J2 PPIA POLR2A PRR20E UTP15 SDHAF2 LTA4H FZD10 HCFC1R1 PGBD5 RGS13 CDC45 IZUMO4 INA TXN2 UGT1A8 PRDM12 PSME4 ARL2BP NR1D1 FKBP2 TWIST1 LHX4 POFUT3 VGLL2 HAND2 EDEM2 HOXD13 CYREN TSFM LHX1 CELA1 GDF6 TRMT44 ABHD13 FOXF1 CTR9 PIK3CB ZMYM5 MPPE1 TNKS2 SPC24 MRPS18A NKX1-2 MS4A14 SAP18 TMEM59L TSTD2 HES3 FOXE1 H2AC25 BHLHE23 FBRS DUSP1 TMEM89 RPP25 APPL1 TMEM258 NKX2-4 DPM3 MYBL1 FAS IL20RB CDC37L1 CFAP54 FRMD1 ATOH1 FH DNAH17 DNAI7 TYMP TAAR9 MAVS UQCC1 H2BC26 FOXA2 HSD17B11 FOXA1 MRPL9 CYC1 DHH DUT GDPD1 EN2 ACP6 SPATA25 NOPCHAP1 PLXNA1 CDK11A EFNB3 ISL2 SPPL2A ANXA8L1 TRIM25 CALM2 TMEM14A GALR2 SANBR DERL2 SMIM14 PIN1 PEX1 GID4 PDXP SMC4 HELT FKBPL SLC45A4 EGR4 AARSD1 SLC22A14 SIX6 CCT6B ATP5MG ORM1 SLITRK1 ADGRF4 OTOR TGDS LIN52 PIGM SLC60A2 TMEM42 TWF1 H3C8 CDKN2C SETD6 IRX3 GPX1 GMPPB SLC35D3 RRP1B PDX1 FUBP3 MLH1 CCDC39 GPR149 DAD1 GABARAPL1 PALB2 UBE2D3 ZFAND1 KLF14 NEUROD2 WDR55 NMBR COPB2 LLPH SAP30 RCOR3 GGH MYOD1 CNTN3 GPR108 ADCYAP1 FBXO4 KRT20 GPX4 STX5 NKX2-8 DYNC1LI1 TFAP2C MED4 BNIPL CCT7 ATP5PO CYLC2 CENPU MTFP1 ABCE1 RBM15 VENTX ICAM1 BTBD8 STAT2 TUBA1C CALU SOX21 PTF1A FZD2 ENY2 NKX6-1 SPTBN2 CH25H KLF6 TRUB1 DLX1 FGF4 GAD2 LRRC7 OR5B21 MRPS5 NAA25 FOXC2 MROH1 SMARCA5 ACCS NCAPG INSM1 SRRM5 COX5B MRPS35 CYP3A7 PAGR1 COA7 SDHAF4 MRPS16 SMC6 FEZF1 MED6 OR52E8 GTPBP8 GPR17 DUSP21 KIF24 EEF1G SEC61G SNX14 DGCR6 CORT CBLN1 UGT1A10 SLIRP LHX5 MALSU1 HMGCR PCDH8 BLOC1S2 REL CRYBB2 SEC16A UFD1 CCDC43 FCGR2C TRIM52 EIF1AD HDGFL3 HNF1B USP15 LYPD4 MTERF2 KIAA1328 MYDGF SOD1 DENND6A SPDYC DNAJC22 LGALS1 BARHL2 GORASP1 CDC20 PNLDC1 NEUROD1 MNX1 HAND1 TAF1L SPATA1 CYCS CCR9 MIS18A CCL14 MTRF1L VPREB3 FBXO28 CD274 FERD3L SYCP2 ZNF141 POU3F2 RXFP3 POU4F3 TMEM183A OR1S1 CRBN ZNF639 NKX2-2 SCGB3A1 ACBD5 NIPSNAP2 NUP54 PWP1 CMTM3 PSMD12 LHX9 LDHA TXNDC17 BSDC1 DHRS7 SCN11A PLRG1 ITSN1 ANXA7 TMCO1 KPNA3 ADRB1 NEK2 HS3ST5 CENATAC SLC20A2 TLCD2 YTHDF3 SMC3 DKK1 SPRYD7 KLF9 SMAD4 FKBP11 ARLN PTRH2 HNRNPA0 LINS1 DBX1 DEFA1 EIF1 RBMXL3 NFS1 GAK DIO3 BET1 SIAH2 DNAAF2 ADAT2 FOXD3 ZNF25 OR10A6 MON2 DNAJC21 ZNF121 DUSP23 OR2AE1 ANKHD1 VDAC3 PDIK1L ISL1 ATP6V1A CDKN2A ELP2 BCL6 FGF7 DBR1 GABRG2 DUSP19 MMP21 ARL6IP6 RNASET2 MROH8 DAZL DEFB110 NASP GABRA2 TPI1 FBXO3 MEX3B GABRA4 NUDC DCUN1D5 CCDC28A CACNG5 REDIC1 CCNA2 EPHA5 PHOSPHO1 PCDH20 OR2T11 WASHC4 CDC7 CSE1L ANGPTL4 UBA52 PMS2 SOX17 SPATA16 STS OTX1 GTSF1 TOPBP1 BROX MNS1 DTX2 FANCF BCL7B ROCK1 FAM187B TOR1AIP2 HTR1B FAM185A FBXO8 CASP8AP2 NAT16 CCDC171 NOP2 FOXB1 ACTR3 RWDD1 ENAM SLC32A1 ZNF555 IKBIP OR4D9 GLRA3 H2AC21 ICAM5 RSL24D1 NPBWR1 NEUROG3 NKX2-3 PMVK SPATA22 NOG PCDHAC2 DDX18 ONECUT3 FDCSP CCT2

Column: Table_13.XLSX-WGCNA-patients
Caption: in all CpG island regions. The DMGs irrelevant to ccRCC clinical features were removed (**Supplementary Table 13**)  Click here for additional data file
Genes (284): MED6 EED EWSR1 MAD1L1 COX15 NOCT SLC60A2 RCOR3 MEX3B TRIM52 EFNB3 POFUT3 PWP1 TGDS PLRG1 EBAG9 MMP21 LYPD4 YWHAH DNASE2 NAA25 NKX2-1 RPUSD4 APRT MTRF1L LSM1 QRICH2 SMAD4 THAP5 CENATAC SDHAF4 ELP2 CCNI ITSN1 PLXNA1 SLC35B1 SPAG1 TMEM258 LMF1 MBLAC2 ANKHD1 TRIM37 CPA1 FKBP2 ANKEF1 BSDC1 XKR9 HOXC10 MROH1 AMIGO1 TXNDC17 BCL6 KCNG2 APPL1 MRPS35 TPI1 FANCF CDKN2C SNX14 ALG5 HECTD4 SS18 CETN3 C9orf78 SHMT2 CCNA2 RPL19 FBRS MIEN1 UBE2D3 MAVS ZNF25 CDC37L1 TOMM6 FYRD1 RBM15 HNF1B KBTBD3 ADAT2 VDAC3 CH25H STBD1 NOG CBX3 MTERF2 MTFP1 TMEM89 MPC1 SSTR2 NCAPG MYDGF PPIA RSRC1 ACBD5 PHOSPHO1 NKX1-2 DNAAF2 USP5 LPCAT4 TOPBP1 PYGL AP5M1 NOP2 SMIM14 SLC25A31 ZNF684 DAD1 ZNF121 TYMP DGCR6 RAB21 PIN1 FOXF1 PCNX4 SPC24 SLC17A5 ATP5F1E SOD1 VCPIP1 NR1D1 DOP1A GMPPB MIS18A POU3F1 RSPH10B2 GAK SPPL2A ARLN ARL2BP CENPU HMGCR SRF H4C1 BRD8 SPATA1 TFDP1 KLF6 ZFAND1 PMVK TRIM25 ZMYM5 CDC7 STX5 HYAL3 RPS26 HNRNPA0 DCUN1D5 VAPB PAGR1 LLPH DELE1 PDX1 IZUMO4 ASPM ATP6V0C NAA38 SEC61G LDHA GIN1 PTRH2 SLC45A4 INTS12 BRD1 TMEM14A TSFM SPTBN2 ABCE1 DNAH17 CENPL MSANTD1 HDAC10 UQCC1 ANKRD31 TNKS2 ANGPTL4 MNS1 MDM2 FBXO28 DUSP1 TUBA1C MAPRE2 MAD2L1BP LTA4H MRPS31 FEM1C SLCO6A1 PPIC FBXO3 ATPAF2 VIM DCAF7 CYC1 MYBPC3 HCFC1R1 GINS1 CYREN UFD1 SMARCA5 RAD17 NAT16 HCFC2 INPP5A CTR9 ZNF639 SETD6 SPATA22 NUP107 HECTD1 WASF1 DHRS7 SMC4 GABARAPL1 RPAP2 DHH PITHD1 CCT6B BROX GSX2 AP4E1 SLC30A9 KIF20B GRK3 NDUFA6 FRMD1 ABHD13 WDR55 EEF1G TBCD ACP6 ATP5PO GABRA2 CYCS LGALS1 SLC20A2 PHIP MRPS16 AARSD1 UTP15 KIAA1328 NISCH PEX1 MYBL1 CCDC43 HOXC13 YTHDF3 SEC16A NUP54 COPB2 LEPROTL1 EIF1 CCT2 GDPD1 GAPDH GOLGB1 IDI1 LHX2 KCTD8 CSE1L POU3F2 TCP1 PRDM12 SERPINB1 FKBP11 CDC20 FBXO4 NUDT17 DHDDS ZNF555 ACCS MALSU1 CALU GGH GPX4 STARD5 DDX21 TOP2A CYP26A1 LHX4 SLC35E3 AIDA TATDN1 C4orf33 ROCK1 DYNLT2

Column: Table_14.XLSX-module_turquoise-geneName
Caption: was selected for further analysis as it was the most relevant to clinical traits (**Supplementary Tables 14**)  Click here for additional data file
Genes (71): GOLGB1 DCAF7 HECTD4 MYBL1 IZUMO4 FBXO4 TOPBP1 ELP2 STARD5 ANKHD1 SS18 YWHAH EEF1G GPX4 EWSR1 PCNX4 ADAT2 VDAC3 ZMYM5 CCT2 NAA25 RPUSD4 NOCT ITSN1 ARLN UBE2D3 DHRS7 PEX1 SNX14 EED TNKS2 HNRNPA0 TRIM52 CENATAC SETD6 NUP54 FBXO3 ZNF121 DOP1A CETN3 GSX2 TGDS PTRH2 PIN1 PHIP EBAG9 TRIM25 SPAG1 DYNLT2 TOP2A EIF1 CCNI MRPS16 MAVS IDI1 CSE1L MTRF1L HMGCR DNAAF2 MRPS31 MED6 WDR55 XKR9 PYGL MIS18A HYAL3 LSM1 DAD1 BRD8 SERPINB1 DELE1
